Paper: PMC8417742
Source: Rummagene, which extracts columns of genes from supplementary tables. Genes are given as human symbols even where the study used another organism, and not in the table's order.

Column: fonc-11-701933.nxml--Gene_Name
Caption: either of these two markers were used alone; suggesting co-operative synergistic mechanisms of action (**Table 3**)  Hazard ratio for pathway molecules (MMP2, MMP9, PAI1) that when combined with Cav-1 produced a significantly greater HR than when either of these two markers were used alone, or molecules (CTSH, CTSK, ITGAV) solely when in combination with Cav-1 expression showed a significant and powerful HRCut pointITGAVCAVhighXlowLowCAVlowXlowMMP2MMP9CTSHCTSKPAI1
Genes (26): SERPINE1, TIMP3, PLAUR, MMP10, MMP9, ITGB3, ITGB1, CTSK, MMP14, ITGA3, ITGAV, CDH1, CTSL, ITGB5, CTSH, VIM, ITGA5, MMP7, TIMP1, CD44, MMP2, MMP1, CTSS, MMP3, CTSB, CTSD

Column: fonc-11-701933.nxml--Unnamed_8
Genes (6): CTSH, SERPINE1, ITGAV, CTSK, MMP2, MMP9

Column: Table_1.docx-0-Unnamed_0
Caption: significantly worse prognosis (median survival time, hazard ratio and Cox p-value are reported in **Supplementary Table S1**)  Univariate and multivariate analysis on 27 genes combined with Cav-1 expression. Median Survival and 95% Confidence Interval (CI), Log Rank test p value, Cox Hazard Ratio (HR) and corresponding p-value are listed in the table. Left panel: univariate analysis with 27 gene shortlisted from Table 2 (main Manuscript). Right panel: combined multivariate regression analysis with Cav-1 expression  Click here for additional data file
Genes (24): CTSS, MMP2, CTSD, ITGA5, ITGB5, MMP10, CTSB, ITGAV, VIM, ITGB3, MMP7, CTSL, ITGA3, SERPINE1, MMP3, CTSK, CDH1, ITGB1, TIMP1, MMP1, MMP9, CTSH, TIMP3, MMP14
